Paper: PMC5308220
Source: Rummagene, which extracts columns of genes from supplementary tables. Genes are given as human symbols even where the study used another organism, and not in the table's order.

Column: v1.xml-Table_1-Gene_name; v1.xml-Table_2-Gene_name; v1.xml-Table_4-Unnamed_0
Genes (11): APC, CAT, CLTA, COPE, EEA1, FLOT1, RAB7A, SEC23B, TFRC, TMEM192, VPS35
